Paper: PMC4900622
Source: Rummagene, which extracts columns of genes from supplementary tables. Genes are given as human symbols even where the study used another organism, and not in the table's order.

Column: pone.0156990.s005.xlsx-Foglio1-Unnamed_0
Caption: Predesigned primers (Sigma-Aldrich) were used for EvaGreen assays (**S2 Table**)  Predesigned primers for EvaGreen Assays.(XLSX)  Click here for additional data file
Genes (147): ACE, ACTA2, ADGRB1, AKT1, ANG, ANGPT1, ANGPT2, ANGPTL4, ANPEP, ATXN1, B2M, BMP2, BMP4, BMP7, CCL11, CCL2, CCN2, CD33, CD34, CD38, CD44, CDH5, CNMD, COL18A1, COL4A3, CTNNB1, CXCL1, CXCL10, CXCL12, CXCL5, CXCL6, CXCL8, CXCL9, CXCR4, DES, EDN1, EFNA1, EFNB2, EGF, EGFR, ENG, EPAS1, EPHA2, EPHB4, ERBB2, ESM1, ETS1, F3, FGF1, FGF2, FGFR1, FLI1, FLT1, FLT4, FN1, FUT4, GAPDH, GATA1, GATA2, GATA3, GLI1, HBB, HGF, HIF1A, HOXB4, HPRT1, HPSE, ID1, IFNA1, IFNG, IGF1, IKZF1, IL1B, IL6, ITGAV, ITGB3, JAG1, JAK2, KDR, KMT2A, KRAS, LAMC2, LEP, LMO2, LOX, LOXL1, LOXL2, LOXL3, LOXL4, MDK, MMP1, MMP14, MMP2, MMP9, MYB, MYCN, NF1, NOS3, NOTCH1, NRP1, NRP2, OSR1, PDPN, PECAM1, PF4, PGF, PLAU, PLAUR, PLG, PROK2, PROM1, PTGS1, PTPRC, RUNX1, S1PR1, SERPINE1, SERPINF1, SMAD2, SMAD3, SPHK1, SPI1, SPINT2, TAL1, TEK, TFPI, TFPI2, TGFA, TGFB1, TGFB2, TGFBR1, TGM2, THBS1, THBS2, TIE1, TIMP1, TIMP2, TIMP3, TNF, TYMP, UBC, VEGFA, VEGFB, VEGFC, VEGFD, VWF, WNT1, YWHAZ
